Paper: PMC12594346
Gene lists read by software from the paper's tables and supplementary files (Rummagene). Names were converted to human gene symbols, whatever the organism studied; row order is not kept.

Column: pcbi.1013660.s005.pdf-3-mRNA; pcbi.1013660.s008.pdf-0-mRNA; pcbi.1013660.s008.pdf-4-mRNA
Genes (12): ABCA3, ARRDC3, CBX7, CCND1, DCBLD2, MCF2L, OSBPL11, RHBDL3, RNF150, SLC12A6, ZC3H4, ZNF775

Column: pcbi.1013660.s005.pdf-4-Gene; pcbi.1013660.s008.pdf-1-Gene; pcbi.1013660.s008.pdf-5-Gene
Genes (6): ABCA3, CBX7, MCF2L, RHBDL3, RNF150, ZNF775
